Source: Rummagene, which extracts columns of genes from supplementary tables. Genes are given as human symbols even where the study used another organism, and not in the table's order.

Genes (8): GFAP, CD44, THY1, CD34, ITGB1, SNAP25, PTPRC, NT5E
Column: 1472-6750-12-18.nxml--Unnamed_0
Caption: Cell staining was performed using the primary monoclonal antibodies described in Table **2**  Specifications of the primary antibodies used for flowcytometer (FC) and immunocytochemistry (IC)CD34CD45CD44CD90CD105CD29CD73Anti- VimentinAnti- cytokeratinGFAPCXR4SNAP-25Anti-N200

Paper: PMC3443425
